Paper: PMC11650891
Source: Rummagene, which extracts columns of genes from supplementary tables. Genes are given as human symbols even where the study used another organism, and not in the table's order.

Column: IID3-12-e70104.nxml-Table_1-Genes
Genes (6): IGF2BP3, GAPDH, SLC7A11, WTAP, NQO1, FTO
